Source: Rummagene, which extracts columns of genes from supplementary tables. Genes are given as human symbols even where the study used another organism, and not in the table's order.

Genes (7): SIRT1, SIRT2, SIRT3, SIRT4, SIRT5, SIRT6, SIRT7
Column: cancers-14-01213.nxml--Sirtuin
Caption: SIRT7 levels measured at day A were significantly increased as compared to day 0 (**Table 3**)  Alterations in sirtuin expression (copies/200 µL serum, median values) before mobilization regimen (day 0) and on the day of the first apheresis (day A)SIRT1SIRT2SIRT3SIRT4SIRT5SIRT6SIRT7

Paper: PMC8909005
